Paper: PMC11184722 (part 1 of 2)
Source: Rummagene, which extracts columns of genes from supplementary tables. Genes are given as human symbols even where the study used another organism, and not in the table's order.

Column: 12967_2024_5378_MOESM1_ESM.docx-2-Gene_Symbol
Genes (35): DUSP16, GAB2, TRIB3, VLDLR, HMOX1, INPP5D, C2, IL23A, MR1, VEGFA, RELB, CDKN1A, AKNA, NFIL3, TRIM66, XBP1, PTK2B, ERN1, MAPK10, C5, IRAK3, ANXA1, TRAF1, ATF3, PTGS2, DDIT3, EGF, IFRD1, NLRP1, CEBPB, TSC22D3, TRIM5, SLC2A11, EIF4EBP1, ZBTB20

Column: 12967_2024_5378_MOESM1_ESM.docx-3-
Genes (6): MMP11, SDCBP, ST7, DENND2B, CRYBG1, CD82

Column: 12967_2024_5378_MOESM2_ESM.xlsx-Figure_2A-Gene_Symbol
Genes (887): SMIM14, PLEKHG4, RFTN2, COL5A1, RNF170, SEMA3B, MUTYH, GDF11, ALKBH3, ADAM11, PHLDA2, CCDC80, SLCO2A1, ZNF619, ZIC2, GIPR, CANX, RNF180, MTHFD2, KCNAB3, NOTCH1, TMEM59L, RGS16, ANKRD34A, RASA3, TMEM35B, ZBED3, ALS2CL, TSACC, PRKN, TIPE3, TK2, HMGCL, TFAP2A, ADM5, SYT3, ALDH1A2, GPCPD1, FGGY, PANX2, PPFIA4, CNIH3, TMEM200B, SEMA3F, DUSP8, ODAD4, DDI2, EBF2, RELB, FOXC2, CTF1, SMIM1, MARCKSL1, GGT1, ZNF554, SEPSECS, ANXA1, NR2F1, DKK3, APLF, RPH3AL, IQCH, NECTIN1, TRERF1, ZNF502, ACAT2, SLC2A11, TMEM42, EMILIN2, ERAP2, CORO1A, ZNF550, PTP4A3, MACF1, HYOU1, TRIM5, C15orf62, SSR3, B3GNT4, LRRC8D, EPAS1, PPL, ELAC1, FERMT3, ELFN1, ITIH5, EDA2R, ACAD11, INCENP, ETV1, SUSD2, FAM24B, SLC35G2, ADAMTS9, PLPPR3, KANK2, ARHGAP9, ELL3, C1QTNF6, RAB26, ZFAND1, ST7L, MST1, COL12A1, FOXO4, NFIX, P2RY2, CLIP3, XKR5, PNPLA4, SLC1A4, FGD6, KCNJ12, PIMREG, PTCH2, KANTR, SERPING1, DDIT3, PPP1R15A, OLFML1, TRIB3, CTH, DYNLT2B, USP44, ZNF544, TMEM17, CTSK, EPHA5, HEXIM1, HAS3, SPEN, TSC22D3, DNAJB9, ANKRD24, COL3A1, ZNF44, AMT, TUBA4A, ATF3, SOCS3, CREB5, LRRC3, INHBA, OLFML2A, ZNF674, TOB1, CGN, CDK2AP2, ZNF274, IRAK3, HSPA2, VN1R1, OSGIN1, CSGALNACT1, AGRN, AHRR, STC2, PRH1, EPB41L1, SMOX, TCTN1, CARF, MAP6, TFPI2, ZNF528, IDNK, CCNB1IP1, KHDC1, SERPINB9, HSPA13, ZMAT1, TES, ZNF862, RHOF, DBN1, WNT5A, COL1A1, LETM2, MTCL3, PLPP4, ADGRE5, NMNAT3, TSHZ1, SDK2, MAB21L1, CFAP43, TVP23C, ZP3, SRR, CLEC2D, EFCAB5, SARS1, EPPK1, ASTN2, SHMT2, SEL1L3, SCG2, A4GALT, METTL27, ATP6V1G2, UNC79, RNF32, LRRC23, PIK3R5, ATP1B2, PCDHGA1, PTGER2, AHNAK, CASZ1, AQP3, HLX, DBI, CLUH, CTRL, MMP24-AS1-EDEM2, IL23A, SEC61A1, ALDH1L2, TCN2, CDKN1A, MIA2, SESN2, HCAR1, CHML, BTN3A2, NAALADL2, NANOS1, VWA1, FAXDC2, TMEM52, GAS7, TMEM154, XK, GNG11, POLR2A, PRSS23, GPRC5B, ADRB2, STAC2, PRDX1, NHSL3, NECTIN4, NOTCH3, KALRN, CFAP97, RAPGEF3, SMIM19, CBY1, TRNP1, CASTOR2, TOR4A, CD82, GPT2, CHRNB2, FAM86B2, GAS2L1, EPHB3, ZBTB25, LRFN1, MROH6, TLE3, INPP5D, TMEM267, TBC1D5, ZIC1, ANKRD9, PDE4A, ZNF471, INKA1, TMT1A, HSD17B8, FBLN2, GADD45A, FHOD1, CRABP2, TMEM102, CMKLR2, KCNK15, ABRAXAS1, ADAMTS4, IGFBP5, LAMB3, NLRP1, ALAS1, KRCC1, ABCC9, CCND1, TAS2R19, SLC2A14, FASN, NRARP, SH3BP1, TLE6, HSPB6, PRR15, TTC12, ZNF385A, H6PD, CCT6B, NEK11, SDHAF4, LCA5L, ZNF433, NRXN3, ACTG1, IGFBPL1, BAHCC1, U2AF1L4, CABCOCO1, SLC3A2, SULF1, CITED2, RAB39B, SNX19, RAB3D, GFPT1, SUMF2, JADE2, HYAL1, GSTO2, RASL11A, RUNX1T1, TMEM232, TVP23C-CDRT4, LRATD2, FGF11, DOCK3, CPQ, CCDC163, EFHD2, NT5M, CDC42EP1, RARB, TNFRSF10D, DERL3, GP1BB, LMTK3, GPR75, SHISA2, TMEM229B, ZNF329, QRICH2, LRP2BP, FUT1, NAV1, FAT4, TMEM116, TGM2, CTSO, POLI, CCDC69, ANO7, TREX2, IGSF10, SHISAL1, FTCDNL1, RGS4, TMEM182, ZSCAN18, JAM2, SYNPO2, RIN1, ZSWIM9, CTXN1, RAET1G, ARHGDIA, COL6A3, KCNT2, ZNF606, SPMIP8, LCP1, S1PR5, SNN, RBKS, WWOX, ACYP2, SMIM38, NEDD9, ZNF391, NRG2, POLR2L, CYP2R1, GRK5, TMEM91, GIPC3, MYO10, DUSP16, ARHGEF16, HAAO, ALPK1, FGFR3, IFRD1, PRR36, SCO2, CCNF, GOLGA5, CYS1, TBXA2R, ZNF396, PDE4C, OLFML2B, FES, UNC13A, PRIMPOL, MSH5, ADORA2A, MAP2, SMAD6, COPZ2, ZNF596, CHKB, BEST1, MACROD2, EPHA7, SLC25A23, PLK1, ZNF239, REP15, ZNF501, SH3BGR, RAMP1, CCDC191, NMNAT1, SERP1, SLC6A9, DHRS3, ATF6, TNFAIP8L2-SCNM1, LRRC4, MT-ND6, CUL9, POPDC2, SYTL5, NID2, ZFTA, TM6SF1, RASD2, IL1R1, TRPV4, TTLL1, CDK15, LIF, DENND6B, NES, SLC16A6, GLIPR1L2, NACC1, TCEAL7, FZD8, MIDN, KIF20A, LHX4, CCR10, TNNC1, SH2D3A, FBXW4, ARSG, TIMP2, ARFGEF3, AKAP3, LAMA5, PCK2, ARMC12, ALPL, FAM86B1, CCDC30, ARID3A, KCTD12, HSPB8, MR1, LGR4, ZNF19, CORO7-PAM16, RUSF1, BCL9L, TMEM200A, FBXO16, DNAL4, EDN1, ASNS, HERPUD1, AHDC1, PPM1M, TENT5B, SIL1, ATP8B3, ZFHX4, C5, BCORL1, SLC29A4, THEMIS2, DIO3, PTGS2, SPMIP1, VASN, CDH1, MAGEH1, MYORG, PLPP5, CEBPG, CFAP300, CYP1B1, ENTREP1, MAF, TNS1, RSPO4, JDP2, PLPP3, NEMP2, BMP2, COL26A1, COLEC11, GLI2, MDGA1, ITGB1BP2, PTPRN2, SLC9A9, TRPM4, PTCH1, RTN4RL1, ABCC11, ABHD15, SPATA18, CAPG, COXFA4L2, TIMM9, SNX22, CLCN4, BMF, SLC33A1, NUCB2, PSD4, ADM2, PRSS35, LIPE, INHBE, HCFC1, HSD3B7, CHST6, ERMARD, NLRC5, G0S2, ASS1, ASAH2, CPAMD8, STT3A, SEMA4A, F8, APOBR, SLC1A1, ARID5B, PLA2G4C, NHSL1, DKK1, ZCWPW2, TIPE1, FSCN1, CIRBP, THRA, C2, SLC43A1, MMP24, SLC7A5, KCTD16, SEC24D, C2orf92, MSL3B, HBA1, RHCE, HSPA5, NXPH3, GYPC, RAD51B, ICOSLG, CGRRF1, CCDC88B, TUBB4B, SFXN3, TBX15, DRC5, HHIP, ZNF181, SAPCD2, PAN2, NIBAN2, CDC42BPG, HAP1, HCN2, ARFGAP3, CCNJL, PCYOX1L, SHC2, RAB3A, ACTA2, RENBP, FOXO6, C1R, NMB, TTC17, SLC17A7, DDIT4, DDR2, CARD9, TNFRSF25, SNX32, STARD8, GPR146, GGACT, TRAPPC6A, RARG, TNFRSF1B, DEPP1, HSPA1L, TGM1, KIAA0825, EIF4EBP1, RAD9B, FAM228B, PAAF1, C17orf107, VGLL3, ANKRD1, CLHC1, SAXO4, PIGP, TSSK6, GAB2, LOC107984126, ANK2, MBNL2, ZNF843, NFKBIL1, HSPA1B, KLHL3, UFM1, CRYL1, GGN, CAPN15, PTPRM, GMDS, FBXO15, METTL25B, UPK1B, RGS5, PPIL6, HSPA8, GJC2, ZNF233, HVCN1, ZBTB20, CDKN1C, FAM78A, AMH, CC2D2B, ERMAP, CKLF-CMTM1, LARP6, RBP1, ZFP90, RASSF2, SECTM1, MAP2K3, PCDHGC3, RPS6KL1, TNFRSF10B, MAML3, DUS4L, SDCCAG8, H3C4, C10orf143, MKI67, SIPA1L2, CCDC81, TRIM66, KIAA1217, C1QL1, TUBE1, CHAC1, PFN4, NEURL1, RASGRP2, TLE4, NEURL1B, ZNF442, DNAI4, LURAP1L, VEGFA, C19orf73, DRAM2, SLC67A1, PIF1, IMMP2L, ICAM3, SRPRB, ZNF627, THBS3, NFIL3, NPTX1, GAP43, SURF1, SUPT3H, FAM222A, TMEM39A, CCDC170, CELSR2, SLIT2, TMEM187, RAB20, NUPR1, ULBP1, FBLL1, ARHGAP4, KCNH2, SLFN5, CEBPB, TMED7-TICAM2, GDPD3, SLC25A34, SLC60A1, IGF2, WWC3, CRACR2B, RBM12, SHANK1, KCND3, R3HDM2, TRAF1, CFAP263, SLC48A1, HNRNPM, FICD, ISM2, CAV1, ZNF425, INPP1, CNIH2, PRRG2, PHOSPHO1, ANXA2R, EGF, ATP2A3, PTK2B, SPEF2, UPP1, CCDC171, SDSL, PADI2, AJM1, PSAT1, LYRM9, PGF, CHMP4C, DORIP1, ZRANB3, FBXO4, ADAMTS15, PEX11G, SMPD3, TNRC18, CREB3L4, VLDLR, MROH8, MAPK10, HBA2, TLCD5, ZNF572, ISYNA1, SLC2A10, FHIT, MAPKBP1, KLHL41, NHERF2, CLIC4, HSPE1, GJD3, GAS1, BEND6, FCHO1, PTGES, NYNRIN, ERN1, POLR1G, OSTN, FANCF, ABCG4, CHST12, EFNA1, ZFP2, ZNF285, MMP15, PLEC, TPPP3, ZNF331, TMEM86B, ICA1L, HHAT, CD44, ZNF341, FGF5, SLC6A6, WDR31, CDNF, HSPA6, SIPA1, IKZF2, SPACA6, KIF6, PIM2, MN1, LIMS2, ADPRM, IFIT1, LPXN, FBXO43, SH2D3C, DNAH8, TEX22, MAGI2, RASD1, DOK3, PLEKHG1, SPATA21, RHBDD1, LFNG, XBP1, CTBS, PJVK, HSF2BP, SLC7A11, ARMH1, TRAM1, DHRS12, SH3YL1, PCDHB13, HSPA1A, PDE1C, LZTS1, ACTB, DPF3, SACK1D, CILP2, ENO3, UNC5B, TAMALIN, MORN4, NIBAN1, CABLES1, MYL5, GPR162, SELENOS, ACSS3, PDGFRA, MDH1B, MYLK2, AMOT, ELAPOR1, KTI12, ZNF793, LPAR2, APLN, GPER1, DHCR24, GTF2IRD2B, PDIA5, ZBTB21, CNN2, MAST3, ARHGAP45, ZC3H6, TXNIP, ZNF365, PRPF40B, AKNA, TMEM268, TMEM198, NSMF, CGNL1, DNAJC15, ZFP69B, SYT14, TMEM79, ARRDC3, PHETA1, ADAMTS13, CAVIN1, HMOX1, RWDD2B

Column: 12967_2024_5378_MOESM3_ESM.xlsx-Figure_2B_S1A-Gene_Symbol
Genes (304): RAD9B, HCN2, IL23A, RASA3, AGRN, TRAM1, HYOU1, MYLK2, ASNS, PLPP4, ZNF674, THRA, AMH, EPHA5, ZNF233, MMP15, MYO10, C5, DIO3, SEMA3F, CARD9, TNFRSF10D, NOTCH1, FSCN1, SEPSECS, CASTOR2, CHMP4C, ACTA2, STT3A, HSPA1B, BMP2, ZNF19, NUPR1, UNC13A, ZNF544, RAPGEF3, CEBPB, TRNP1, PTPRM, ALDH1L2, ZNF793, TLE3, COL5A1, RSPO4, RAB39B, SLC7A5, COLEC11, TUBE1, GPT2, EDA2R, SIL1, ADRB2, H3C4, NMB, MAGI2, SOCS3, INHBA, ZNF425, ZNF550, SLC3A2, CHRNB2, SELENOS, CORO1A, GDF11, C2, ALAS1, PDE1C, HBA1, MTHFD2, ADORA2A, C1R, TUBB4B, PTGS2, FGFR3, GPER1, FZD8, GNG11, BMF, WNT5A, TGM2, NECTIN1, ACTG1, ANK2, P2RY2, KIF20A, GPCPD1, KIF6, FHIT, ZNF285, DDIT3, ZNF433, CREB5, HMOX1, UNC5B, HSPA5, ATP2A3, KCNJ12, RELB, RARB, AMOT, SRPRB, TNFRSF25, SHMT2, IL1R1, HCFC1, GSTO2, ICAM3, NRXN3, NECTIN4, CTRL, TNFRSF1B, EFNA1, CTSK, CCND1, MYL5, TLE4, ZNF619, PDGFRA, PLK1, SESN2, SIPA1, CTSO, U2AF1L4, TLE6, COL12A1, JAM2, COL3A1, S1PR5, PSD4, RAB3A, IMMP2L, HSPA6, SPEN, APLN, CAV1, SEC24D, POLR2A, VEGFA, PLPP3, TNFRSF10B, POLR2L, INPP5D, HSPA8, SSR3, GRK5, ZNF442, PTK2B, GAB2, ZNF627, CD44, ZFP90, HERPUD1, AQP3, FES, DERL3, COL26A1, COL1A1, FASN, HSPA1L, GP1BB, ARHGDIA, EPAS1, MAPK10, ERN1, DUSP16, MAP2K3, TMEM86B, PDE4C, GYPC, ENO3, HCAR1, TBXA2R, PRKN, PGF, PLPP5, MMP24, DKK1, LRRC4, TNNC1, PTCH2, LAMA5, SEC61A1, ATP1B2, SDSL, ETV1, THBS3, TRPV4, HHAT, ZNF181, CD82, SLC1A1, COL6A3, ATP6V1G2, PRDX1, HSPA2, ZNF44, VLDLR, CDH1, HHIP, HSPA1A, RUNX1T1, RIN1, PCK2, LAMB3, HAP1, EGF, GLI2, INHBE, SNX32, PLA2G4C, PSAT1, GAS1, CTF1, ZNF471, DNAI4, SEMA4A, ICOSLG, PTGER2, MMP24-AS1-EDEM2, SUPT3H, RASD1, ACTB, EDN1, LGR4, SEMA3B, DDIT4, PIK3R5, MST1, ZNF385A, CDKN1A, IGF2, DUSP8, NOTCH3, CGN, HBA2, ZNF331, COXFA4L2, AMT, ZNF528, CHKB, MARCKSL1, FGF5, SRR, CYP1B1, PFN4, SERPINB9, ZNF596, FERMT3, PIM2, NRARP, GFPT1, ATF6, ZNF606, DPF3, SHC2, ZFP69B, XBP1, MAML3, EIF4EBP1, GIPR, SARS1, TRIB3, RAMP1, CREB3L4, LIPE, RASGRP2, FOXO6, EPHA7, LFNG, SLC6A9, SLC17A7, ADPRM, ZNF554, POPDC2, LPAR2, MAF, TUBA4A, DNAL4, ARFGAP3, CBY1, TRAF1, PHOSPHO1, PDE4A, AHNAK, FHOD1, DNAH8, ADM2, NRG2, GADD45A, GDPD3, EPHB3, PTCH1, LIF, SLIT2, CGNL1, CTH, CCR10, MT-ND6, SERPING1, SIPA1L2, PPP1R15A, FOXO4, CANX, ASS1

Column: 12967_2024_5378_MOESM4_ESM.xlsx-Figure_2D-Gene_Symbol
Genes (892): SH2B3, CEACAM5, ZNF460, CYP4X1, UNC93A, LIPG, ZCCHC18, CCR1, PPFIA4, UNC13A, P2RY6, CELF3, KLF4, C11orf52, OSBP2, VIPR1, ANKRD24, CCDC158, RHOBTB1, KLHDC7B, IL6R, LMX1B, TZMP1, EMP1, TNNI2, PPARG, TFEC, REEP1, CAPN12, SOX8, CACNA1H, NOS2, SERPINA10, SLC5A9, HEY2, DNAH2, APOC3, APELA, KLF10, NOS3, ASCL2, LOXL1, CFAP300, PDK2, FOXJ1, TNFAIP2, RNF183, TENT5B, GPR3, NR4A3, CAB39L, HSPA13, DUSP5, LRRN4, IFITM3, FYB2, ETNK2, CKAP2L, VAMP8, POTEE, SLA2, KCTD12, H2AX, ABAT, CDKL1, PSD, NT5M, SLC46A3, POTEI, APLP1, EIF4EBP3, DUSP4, IGFBP4, SYN2, OR51B5, TAC4, ANG, BMP8A, PHEX, LY6E, POLR2L, ARHGAP24, APOD, ROR1, DCLK2, ARL15, FMNL2, PRRT1B, CRYBG2, TMEM150C, LOC100129098, CIDEB, NPY4R2, CACNB4, MPZ, MST1R, PIP5KL1, JCAD, ARHGEF17, GPX3, CDC25B, MMP1, MYL11, PTX3, ARHGAP18, TPPP, NFASC, METTL27, SLC25A12, ZNF488, MFGE8, SLC26A8, SLC6A12, C10orf95, EGR1, RASGRP2, OASL, CDK18, CCDC187, PNMA2, SLC2A2, NRIP3, SSTR1, ALPP, LURAP1L, CYP27A1, CLDN2, SERINC5, BIRC7, C19orf38, LOX, ATP10D, PABPC1L, MMP24-AS1-EDEM2, GUCA2A, CPS1, PCDH1, KANK2, MAST1, LONRF3, IHH, PAPLN, SPRED3, PPM1J, SOAT2, TPGS1, H3C10, GPR20, GCLM, CEP55, TPK1, DAB2, SPP1, RHBG, SPMIP11, MYH7B, KRT71, CR2, EREG, SULT2A1, SPTLC3, MATN3, SLC37A2, MGLL, GCNT3, UGCG, GAL3ST2, GNAZ, TMEM86B, KAZN, ACP3, AHNAK2, GULP1, SLC22A9, ADH6, SFXN3, PPARGC1B, PHGR1, EMP2, AGXT, PDGFRL, H2BC11, PRPH, DNAH1, ASTN2, FAM174B, ADRB1, CSGALNACT2, TAGLN2, LDB3, TAC3, IGFBP7, LYPD5, SYT13, ALS2CL, ALDH1A3, LYPD1, MBL2, UPK3B, NMRK2, MMP24, TENT5C, ADAM19, PINK1, NR4A2, CHST13, ZG16, CFAP263, SMLR1, DDIT4, EPHA4, H2AC19, PDIA2, NEURL1B, BEST1, ABCG2, BTNL8, SMIM22, MYL7, ADAM28, CNIH2, CCN1, PIERCE2, TRIM7, PRDM16, SLC23A1, FAM227A, VGLL1, KLHDC7A, CGN, RIMS1, VEPH1, TCIRG1, NLRP1, MST1, SAMD5, FBXW12, PTPRN2, BIRC3, RASL11B, PCOLCE2, ANKRD36C, SLC2A1, QSOX1, TCF19, MACROH2A2, GLUD1, GFPT1, VEGFA, WNK4, SP8, PAG1, CXCL8, NAV2, GCHFR, SLC14A2, FAM151A, DDR2, KANK4, THBS1, ZNF512B, GSTO2, ADH4, TMEM231, PLA2G4D, SPTBN5, DACT2, FSBP, TIGD3, EHD1, RGS22, BCO2, SFTA2, AFAP1L1, LIPH, LRFN1, CD300LF, AGFG2, SERPINE1, ATP6V0A4, EVPL, AXIN2, CEBPD, KIF20A, RNASE1, TMEM158, AKAP5, FAM131B, GPR135, ACY3, SOCS1, TMEM52B, ANXA9, DPPA3, SIAE, EGR2, GINS2, LGALS2, PIMREG, GIMAP2, TRIB3, KCTD13, PIWIL2, LGALS3, ARRDC3, RIPOR3, FBXO36, CTRL, STS, ADRA2C, FAM135A, ANGPT2, CDKN3, GAREM1, NPY4R, SPTSSB, CLDN19, TCF4, PLAC8L1, MAPRE3, FAM222A, VPS35L, ABCC9, KLHL31, SERPINF2, KCND3, GDPD1, RBP2, ZNF618, C2orf81, STC1, PROC, ADPRM, S100A1, IGDCC3, SMIM38, IGFL2, SLC30A2, ULBP1, GCNT2, FAM47E, DCAF4L1, CYP1A1, MBOAT4, SDC3, TMC7, PI3, LBX2, RASA3, CA3, SOWAHC, BMP6, HES2, GPR155, MUC17, PPM1N, HAPLN4, ST3GAL2, TFAP2E, SEMA4A, CALM3, HSD3B1, FMO4, TTC34, SLC2A7, ERVH48-1, CST1, KIAA0825, IFI6, FTCDNL1, PITPNC1, SLFN5, KCNJ13, UGT1A10, TTPA, AMER3, SOS1, TMPRSS3, CADM1, CLTB, PRKCG, FN1, HSD17B1, COL4A1, CRYM, TEX19, CTBS, ARSG, NABP1, MOCS1, C3orf80, TNNC1, MYBPC2, ITGA2, KCNJ8, HOXA11, KLF5, GPRIN2, POTEF, FUT3, SPATA17, HOXA4, CCT6B, GDF15, PEDS1-UBE2V1, SERPINA3, NCOA7, DNAJB5, TIPARP, LY6G5C, TUBE1, GRIK4, SLC25A21, SP5, SHH, LVRN, H1-2, PJVK, AIF1, PITX1, KCNQ4, H2AC20, MPV17L, H2AC11, CCDC78, MEOX1, APOA4, NHS, SUSD4, HOXC5, FAM86B1, CALML4, VASH1, PRSS23, TSPAN32, MYH3, PCDHGB5, FMOD, LAMC2, SORCS2, GPC4, IGSF23, VAMP5, RNASE4, SMYD2, ODAM, SLC2A3, TEN1, MT2A, GNG4, DNAJC10, CEACAM6, HRK, DLG2, TBX4, NXPH3, SLC2A14, LHX6, DGCR6, PIK3CD, TNNT2, DRICH1, MYH4, XKRX, PPP2R2B, DKK1, AMACR, GPCPD1, ANKRD44, STARD10, CENPP, RBP5, PDZK1, AQP11, MYORG, FGFBP1, MBLAC2, ABHD14A, PGC, TCIM, DOC2A, ANKRD31, REP15, CARHSP1, H4C11, CLDN16, ANXA8, UPK3A, SMIM24, GTSE1, MYEOV, KNG1, PRDM1, CCNB1IP1, LDHD, MYL9, ACSS1, MAPK4, AOC2, UPK3BL1, SULF2, KIF26B, SCGB2B2, RPL36A-HNRNPH2, MYO18A, TUBAL3, MT1X, SMPD1, PALM3, PLAAT5, POLE4, GABBR1, ARHGAP33, PRR19, LOC112268070, SPN, SLC4A3, ZNF529, EPSTI1, FCER1G, TMEFF1, FGF18, NAA38, LOC101929937, ENTPD8, HSD17B2, WNT10A, CRYAB, HK2, AKNA, GOLGA7B, SULT1B1, L1CAM, SLC16A6, AKR1B10, SPC24, BHLHE41, PAGE4, ARHGEF4, HAVCR2, HABP2, ZNF404, ZHX1-C8orf76, STMN1, SEC16B, MYBPH, RHOBTB2, LCN10, ADGRE2, RASL12, GCOM1, HMOX1, ZSCAN12, FRMD3, BMP7, PDZK1IP1, WDR31, CHST9, B4GALNT2, MYCN, AQP3, POLR3G, SPOCK2, KCNK15, TNFSF13B, NPL, ADAMTS9, TNS1, DNAJC15, RAB31, GLDC, TAX1BP3, KAT2B, HMGCS2, PCDHGA12, LBH, CLMN, RASSF9, TMEM63C, MSX2, GPC5, PPIL6, AMOT, SLC22A31, FGF23, SLC38A4, TLR7, PLD6, TSHZ1, SELENOP, MGAM2, CYP26B1, RNF103-CHMP3, CSTA, BHLHA15, AVPR2, ITGA7, KIF21B, CPA2, SOX2, CTH, LASP1NB, SLC1A2, NR2F2, ADI1, ZIC2, PTH2R, SLC7A2, AREG, ACOT13, C19orf73, H2AC18, FAM3B, MXD3, IL1A, HPGD, TFF3, GPAT3, LGALS9, PDE6A, G0S2, HOGA1, ABCC3, FAM241A, NT5E, ADCY5, PRADC1, ATP1B2, CAPN8, RBBP8NL, MUC13, IRX3, CHN1, KCNAB1, PDE4D, PRAP1, ERN1, GHRHR, SAMD13, RGN, MYC, NPR2, BTN3A3, GPNMB, SERTAD4, MPZL3, NLRC5, PANX2, VGLL3, CREB3L3, CLYBL, CLGN, IKZF3, KCNN4, RYR1, PLK3, AKR1C1, PRICKLE2, C6orf141, SSTR2, ERV3-1, SEMA3G, TMEM98, VWF, PTK6, LUM, BSN, NODAL, PTP4A3, PDZRN3, THSD7A, MPZL2, S100A4, MYO7B, RBM11, PGM5, AHR, DUSP6, PALD1, HOXB8, ICAM4, PLIN2, SLC27A1, LCT, JAG1, FGG, GCM1, EDA, WNT6, OLFML1, VRTN, ATP8B2, FGA, ANKRD13B, SMCO2, EID2, NAV3, CPED1, SACK1A, CDKN2C, PLA2G4F, FOSL1, LOC112694756, MBNL2, ELK3, ALDH1L2, S100A10, KRT13, SLC5A10, SMTNL2, GPR150, ADORA1, CLIP4, VXN, THSD7B, UGT1A9, ST6GALNAC4, ART4, VDR, SEL1L3, RASGEF1B, SLC22A11, ADAMTS13, SPEF2, DGAT2, TNNT3, RAB36, TINCR, TMED6, GRAMD2A, TXNRD1, NOX5, SMOC2, FAXDC2, NKD1, CPN1, S100P, CENPS-CORT, PLAGL1, TIGD4, MSX1, MPC2, PLGRKT, ETV4, CACHD1, LRRC45, FGD3, DPEP1, NANOGP8, IFITM2, ZBED1, DIO1, MISP3, FKBP11, MT1F, MAB21L4, RAB27B, EID3, QPRT, MTSS1, H2BC12L, MRGPRX1, B3GNT8, GIP, FOS, LOC102724334, OAT, NCF2, AADAC, FSIP1, UBASH3B, CACNG8, SLC4A8, TRANK1, ISG15, CPT1A, SPRED1, SYNE1, PMAIP1, ANXA8L1, HOXB9, ARSD, PRUNE2, BTNL9, LAMA1, F10, S100A13, CD8A, PLEKHN1, DEGS2, FAM111B, SLC6A20, ADGRG7, LRRC70, GLUD2, DGKE, P2RY2, RRM2, GRAMD1B, NCR3LG1, SEC14L6, AKR1C2, ACOT7, ANKDD1B, CDKN1C, TPH1, AQP1, MBLAC1, SPRY4, NYNRIN, TMTC2, CIMIP2B, TFEB, INMT, PKHD1L1, OTOF, SLC38A11, CCNE2, SLCO2A1, NUP62CL, FAM131C, SAT1, COL27A1, CCDC148, PSD2, DPYSL3, IGF2, FAM174A, FAM86B2, CABLES2, BTN3A1, WBP2NL, CDKN1A, CRB2, BTC, KLHDC1, SMTNL1, PTPRS, SRPX, SH2D5, FGB, ARL14, PLXNC1, UGT1A1, CRIP2, OLFML3, TTLL6, MCF2L2, ABCC2, CHI3L1, NDST4, HSPA6, STAMBPL1, LSMEM1, APOH, CCM2L, CCDC144A, EPB41L4A, CEACAM1, RGS3, ARRB1, ERLN, SERPINC1, COL4A2, CARMIL2, TTC39B, VSNL1, BFSP1, TK1, TMPRSS2, GCLC, SSTR3, PLIN4, MAN1C1, RGS11, TRAF1, ALPG, CYP1B1, PCYT1B, UBD, SLCO5A1, TMEM154, LHX9, APOLD1, NUGGC, UNC5CL, FBXW10B, IL2RG, TMOD2, SLC7A11, LANCL2, H3C8
